Paper: PMC10563241
Source: Rummagene, which extracts columns of genes from supplementary tables. Genes are given as human symbols even where the study used another organism, and not in the table's order.

Column: 12864_2023_9681_MOESM4_ESM.xlsx-down-regulated_miRNAs-2_target
Caption: Supplementary Material 4
Genes (120): PIEZO2 TRABD2B KLF15 LOXL4 GPRIN3 MX2 TLCD5 BMAL2 DNMT3B CTPS1 COL11A1 ATF3 KLHL3 SRM ANKRD37 CCN1 CIT GNAO1 HES2 EFNA3 RCAN1 RGS16 BDKRB2 FAM43A PLA2G4B MESP2 EPPK1 DKK1 TMEM140 NAB2 VWA3B ZNF333 CPXM2 CACNA1C IFIT3 TCF7 USP13 WSCD2 RUNX1 SPOCK1 NR1D1 OAS2 MFSD2A FHIP1A RFX2 PARM1 INHBB PRKG1 STRIP2 CACNG4 SARDH SH3RF2 PHLDA1 EMID1 IL15RA SLC15A2 CES2 VIPR2 RNF135 ADGRF3 TENM1 GPR37 PLA2G4F SLC7A5 GPLD1 CLSTN3 LAMA2 BAMBI FN3K HOXA11 ANGPT4 ANO4 EXT1 TMEM132B DIO2 ALPK3 SYTL5 COL23A1 KCNB2 BOLA3 KLC3 ZNF362 MYOM1 DSEL LTBP1 SLC38A11 LRRC30 SLCO4C1 CHRM2 PCDH15 LGALS12 SLC1A5 ESR1 CEMIP RIMS1 FGL1 CHST11 MXRA8 TUBB6 FMN1 WNT6 CHST2 FRS3 PMEPA1 ASIC4 SOWAHB ADGRF4 KCNG3 GDF7 SERPINA1 TMEM72 SCN5A TSPOAP1 LDLRAD1 SLC5A11 NPTX2 EXOC3L2 FREM2 ZBTB16 RADIL

Column: 12864_2023_9681_MOESM4_ESM.xlsx-up-regulated_miRNAs-2_target
Caption: Supplementary Material 4
Genes (250): STRA6 EXT1 MSX1 BCAR3 KCNG3 OSR1 NLRX1 CACNG4 TMPRSS4 DIRAS3 MANF PGR PRKG1 USP13 IFIT3 BDKRB2 CIT GPRIN3 KCNQ3 SLC7A5 SLC15A2 MAP2 GRM8 TNFRSF12A LAYN ENPP6 CBX7 PPP1R1B TENM1 SLC5A11 PELI3 NR1D1 SOX4 NTF3 EMB RASL11A EXOC3L2 EFNA3 EFNA1 SOWAHB PHF21B SLCO4C1 HOXA11 MRPS6 MYC SLC12A1 ZNF362 ASIC4 PABPC1L PIEZO2 IGSF3 SEMA5B CITED4 ME1 HSPH1 NRCAM SCTR SLC25A6 TCF23 CTPS1 ADAP2 ALPK3 KCNG1 PMEPA1 SLC2A11 SLC1A5 FRS3 SACK1E EPHA2 TBC1D1 IGF2 KCTD21 ATF3 GDF7 OPRL1 IFNE FOSL1 ABLIM2 MYH7B RENBP TFRC ZNF503 ESR1 FAM221B GRIA4 TMEM116 IER2 C2CD4B ANKRD37 PHLDA1 SLC22A23 DUSP15 GCLC COL12A1 LTBP1 NEGR1 RAB38 SCN10A MAP1LC3C E2F6 SEMA7A PGF ATP6V1B1 PRG4 WNT5B SLC7A6 PRRG3 BBS1 WSCD2 EBI3 EPDR1 CCN1 ATP6V1C2 OAS2 OXTR ANGPT4 SYBU ZNF683 CBLN2 ADRA2C TRABD2B SNX12 RCAN1 PTGER4 CLSTN3 WNT6 SLIT2 NR4A1 GATA3 P4HA3 PRR16 SLC60A1 ITGA11 EGR3 PRRX2 SRM HK2 GRB7 PRRT4 TMEM88 TFAP4 TRPA1 SLC38A11 GFRA1 HSD11B2 TNXB RHBDL3 PTHLH HCRTR1 GNAO1 RADIL PEG3 ZNF445 GPRC5A PMEL INHBB TMEM72 DIO2 CREB3 SERPINH1 FNDC1 SCN5A JUNB TNC MNMIP1 ATMIN KLHL33 SARDH ANKH NWD1 FST LGALS12 ZBTB38 SPRY4 VCAN PCDH15 KRT7 AFF3 MCAM CEMIP MXRA8 PTN MESP2 RUNX1 FRY CRABP1 GMPR BHLHE40 THBS2 PNPLA1 FBXO40 AKAP7 SNAI1 PARVB RGS16 LOXL4 YPEL1 RASSF9 MFSD2A PTX3 CDO1 PXYLP1 PAPLN HOXA10 KLF15 TGFB3 BDH1 ZBTB16 MUC4 PLK3 KCNB2 PDCD1 SH3RF2 PDGFD RND3 CHRM2 CKAP4 CHST11 TDRD12 HSPA6 KCND3 UNC13D WNT11 FAM43A SIK1 ADGRB3 NES TLCD2 ZNF333 FRRS1L ACADS IFRD1 KCNN4 GREM1 PARM1 RRAD KLRG2 EPPK1 LRP4 SLC17A9 SNAI2 PRDM8 IRS2 PTGR3 SCNN1A DUSP1 TSHZ1 COL23A1 IL15RA PCOLCE
